Paper: PMC4712024
Gene lists read by software from the paper's tables and supplementary files (Rummagene). Names were converted to human gene symbols, whatever the organism studied; row order is not kept.

Column: v1.xml-Table_1-GeneSymbol
Genes (10): ABCC2, ANKRD1, CPS1, GLIPR1, KYNU, OR51B4, OR51B5, PDE3A, STK11, TFAP2A
